Paper: PMC8561282
Source: Rummagene, which extracts columns of genes from supplementary tables. Genes are given as human symbols even where the study used another organism, and not in the table's order.

Column: 2020_278252_ISSAIAN_SUPPL_DATA.xlsx-Fig_3_Proteomics_band3_Neapolis-Unnamed_3
Genes (1484): ITGB1, RPTOR, CALM1, PICALM, LTA4H, RAP2A, DNAJB2, CNDP1, TPM1, PGM2L1, CPN2, GOT1, PIEZO1, SAR1B, PTBP1, SERPINA5, RAB21, EPB42, ABCE1, IPO7, PSMD7, YWHAB, OPTN, GSTM3, MGLL, VPS25, A1BG, ARMC8, NIBAN2, BKGD, CLU, MBL2, PFKL, ETFA, CD99, ACTG1, RAN, USP4, CANX, ACAP2, PSMA5, PPIH, MYL6, CPN1, TMED9, TCP1, RTN4, RPS25, RAB7A, RPS14, ENOPH1, BCAM, KRT6C, MAP2K3, LDHB, DSP, ANXA7, DPP9, HDHD2, PTPN7, GMPPA, DCAF11, MAPK1, PPCDC, SACM1L, FAM114A2, PCBP1, NUDT5, AZU1, RIC8A, ACP1, NAGK, AQP1, RPS16, MFSD2B, ARPC5, CCT7, CP, TPP2, CDK6, PI4KA, CZIB, RPL14, NARS1, SRP14, VAPA, LRRC47, SOD1, EIF6, BPGM, GALK1, PPBP, PSMD13, DCPH1, LONP1, KPNA6, CUL4A, SERPINC1, CFI, LPA, RABGAP1L, TSG101, GSS, NAXE, CHMP1B, NBEAL2, CAD, CSTB, JCHAIN, RDX, UBE2O, METAP2, GAPVD1, HSPA4, EIF4E, UBE2L3, UBE2K, APOA2, NAPG, CTH, PPP1CC, HNRNPD, CHMP6, FN3KRP, FHOD1, GOT2, ANP32A, FBXO7, SH3GLB1, GP5, ATP2B4, PRDX6, BCL2L1, LPIN2, ARPC1A, KRT17, EIF4G1, CAPZA2, TSLIG1, PCTP, SRI, C2CD5, LXN, KRT34, PDIA6, PITHD1, PPCS, PUDP, RNF213, LGALSL, METAP1, SNCA, SLC25A6, ALAD, CALCOCO1, NADK2, GMDS, ESYT1, CPNE3, MAPK3, ISOC1, DRG2, TMT1A, RPL32, NRDC, TARDBP, MYH14, GNPDA1, CARHSP1, TUBB, CASP6, ARIH1, PPA1, RAB3IL1, PGLYRP2, KCMF1, ATP6V0A1, GYPA, AP2M1, FCN1, RPL18A, TIPRL, CD14, EIF1AY, ALDOA, PSMB3, IPO13, PAAF1, COPS2, XPO4, PPIL3, WNK1, ANKFY1, RBM8A, CCT6A, SH3GL1, COPS7B, PPP2CA, ITIH3, TMOD3, RPL6, HSPA1A, ADIPOQ, CTPS2, PPP6R1, SERPING1, ATP6V0D1, HAGH, KPNA1, MPST, LANCL2, H4C1, SPARC, YARS1, PTPN11, HSPBP1, DPCD, CAPZB, PRMT1, TNPO2, RPS2, HADHA, PON3, ALDOC, DEFA1, RAB1B, SERPINA6, VPS26B, CPOX, ANXA1, USP7, ABCB6, NDUFS3, NSF, SYNCRIP, PPP1R7, PSTPIP2, LYPLAL1, CCT8, PAICS, THG1L, LTBP1, CFHR1, ADH5, SSB, GRHPR, SMS, RPL13, NAMPT, TMEM198, PSMC2, NRBP1, APOC1, ACSL4, FOCAD, SH3GLB2, UFC1, HGH1, GID8, ADSL, RHCE, ACHE, RALB, AP3D1, HNRNPH1, FERMT3, CBR1, GTPBP1, SERPINB6, CAPN1, DDI2, HUWE1, IMPACT, RO60, PSMC3, C9orf40, GP1BB, APOA4, EIF4A2, PRTN3, TAOK3, RPL15, IAH1, H1-10, SLC16A1, ASL, MPP1, CHMP2A, LRRC40, NPL, NHLRC2, RAB6A, RHD, VCP, NCSTN, PIR, PTPA, GMPS, PSMD14, CRLF3, MST1, ITGA6, ELANE, SDSL, PIP4K2A, MGST3, GAK, RPS3A, HBB, AFM, TGM2, PLEK, CCS, COPS6, RAC2, INF2, C8B, PSMA2, NUDC, HTRA2, RAB27B, FTH1, TRAPPC5, STMN1, H3-3A, PLEKHF2, TUBB1, EEF1D, RGS10, NPLOC4, EEA1, PNP, ABCC1, HP, SPTAN1, SYNGR2, RHOA, XPNPEP1, C1S, SERPINF2, TARS1, APRT, RPL23, MYO1C, GLIPR2, UBA7, NEK9, HNRNPA3, APOC3, MNDA, DSTN, PRKACA, OLA1, PSMC4, GCA, GLRX, SMIM1, DGKA, ANXA3, FABP5, RPL12, UBFD1, APOC2, ACO1, AP1G1, LNPEP, ADK, XPO7, PSMA4, LHPP, ITGAM, CRYZL1, ILK, AMPD3, PHKB, LDHA, IPO11, LGALS3, RPS10, AIDA, S100A4, VDAC3, ACO2, EIF3I, APOH, MICAL3, NUDCD2, MYH9, KNTC1, SLC25A37, RAB2A, HK1, EHD3, GYPC, RAP1B, STXBP3, PA2G4, KRT13, AKR7A2, ATP6V1A, GNAI2, GALT, VIM, C1QA, VPS35, CFL1, SHPK, RPS9, PPME1, STX11, VAC14, LCP1, ATG3, WDR91, ACTC1, HEBP1, ITIH4, PDCD6IP, GUK1, RPS6KA1, PSMD2, HECTD1, CAPN5, GALE, HRG, OLFM4, PSMB7, NANS, UGGT1, PSMG1, EEF1G, FN3K, TRIM21, MMP9, RAB5C, TATDN1, CR1, NCAPD2, RAB3GAP2, MINDY3, STAM, HARS1, CFH, COPS8, ATG4A, ESD, PLAA, ROCK1, ILF2, MAPRE1, AKR1C3, EIF4B, PANK4, CRK, TSN, LACTB2, S100A9, IL18, MAPK14, RNH1, MAP2K4, LMAN2, ANXA2, LIMS1, PRG4, COPS7A, ADPRS, AASDHPPT, SLC25A3, YWHAE, ACTBL2, TPM3, SNX22, UBE2H, LRRC57, GYG1, CLIC1, IDH1, HADH, ACTN4, TBCB, HSPB1, SLC14A1, RPL7A, AMBP, ANK1, RPS7, PNPLA6, HADHB, GPX1, ITGA2B, RALA, ARPC1B, KPNA4, C4BPB, STOML2, USP24, SNX3, COASY, PARVB, NIT2, CA3, ANXA6, ARG1, ATP1A1, IMPA1, EIF3B, CLNS1A, RAB14, F12, KARS1, DHX9, NCAPG, VPS28, APOE, EIF2S2, KRT9, ARPC3, LRBA, RPS24, UQCRC2, NDUFB7, TOM1, OGT, IPO5, HSD17B4, ANXA5, DNM1L, AKR1B1, PTPRC, DHX15, TNXB, AP1B1, ADRM1, PRPS1, VBP1, EPN1, COPG1, AHSA1, SKP1, LARS1, WDR44, NECAP2, SERPINF1, SERPINB1, BABAM2, GDI1, TMOD1, ACTR1A, THBS1, MYO1D, MMRN1, CDC42, MIF, KLKB1, NID1, NME1, CRP, ATP5F1B, RTN3, SHBG, ACTR10, TFRC, WDFY1, FGB, SNX2, SELENOP, PSME4, PDXP, GANAB, SH3BGRL3, CCT4, AP2A1, PPP2R1B, IQGAP1, NSFL1C, SERPINA7, CLTA, PREP, DPYSL2, GET3, PRPS2, RAB5A, AHSP, C8G, LAMP2, OTUB1, RPIA, DLD, ARHGDIB, PSMC6, ENO1, ENDOD1, FASN, SELP, DNAJC5, ATG7, EIF2B5, BLMH, CUL3, HSP90B1, RPL5, PCMT1, GEMIN5, FADD, PITPNA, NT5C, EIF3G, KRT10, ATRN, RPE, BCHE, C4B, ATIC, GSR, F10, RPL21, ERMAP, RNF123, PHKA2, HECTD4, NAE1, GMPR, BOLA2, ADD1, COPB2, CAPNS1, UFD1, PKM, LYPLA1, S100A6, GPX4, ALDH9A1, CAPZA1, RPL18, C6, FARSB, FLII, GFUS, FLNA, CAPG, TANGO2, SKIC2, RPL10, TUBB4B, PPA2, PSMD3, YKT6, SPTBN1, PDCD10, RILP, ACKR1, GPX3, APMAP, UBA3, ITGB3, BMP2K, YBX1, PEPD, F11R, INPP5D, SMC2, HLA-B, SPAG9, KRT31, ABCC4, SLC25A5, PDLIM1, PSMG2, BIN2, RUVBL2, PIN1, ABCG2, PSMD1, FDPS, GSTT1, FH, TKT, ULK3, PLTP, ZZEF1, SERPINA4, RAB10, GNL1, ITGB2, PSMD6, MTPN, RPL27, SPTB, ITPR1, HGS, RPL11, HSPA8, ENOSF1, BAG6, IPO9, GNAI3, VPS37C, XRCC5, OXSR1, SERPINB9, GMPR2, CIAO1, CPPED1, FTL, DYNC1H1, HSPH1, ACAA2, LRP1, ATP7A, CLEC3B, ADISSP, STIP1, EIF3L, SELENOO, LRG1, HSP90AB1, SLC29A1, GBF1, ALDH16A1, VASN, APOM, RAB6B, MAN2C1, GDI2, RDH11, NT5C3A, DNAJB1, EMILIN1, APOF, YWHAQ, G6PD, TAPBP, PTGS1, WIPI2, PSMF1, GGCT, APOA1, SEC31A, HYOU1, CLIC4, MAP2K2, LCMT1, GCLC, DIAPH1, RP2, RABGGTA, FLOT2, CSNK2B, TXNDC5, ARIH2, MINPP1, PSMD11, PPM1B, DNAJA2, SKIC8, TRIM58, ACOT7, SELENBP1, C8A, KRT1, CAB39, PSMA6, C4BPA, PSMD5, GSTM1, GNAQ, PHB1, RACK1, PFN1, PSMD12, CORO7, MVD, NUP205, UROS, KRT16, C1R, DDT, TLN1, PLG, SCFD1, C7, ATP5F1C, FN1, GSTP1, EIF3M, CCT5, NACA, UNC13D, AK2, OAT, RPL23A, CAMP, HBA1, CAST, IDH2, CRADD, OSTF1, MYO18A, COPA, RPL3, QNG1, PSME2, HDDC3, DNPH1, TF, CNRIP1, EIF2B1, ANKRD28, CHMP4A, CD59, EPS15, OSBP2, ITIH2, MCTS1, NPEPPS, EIF4A1, ABHD14B, AHSG, CFB, CASP3, CHORDC1, FBLN1, IPO4, PGM2, ATP5F1A, PRDX2, DTYMK, MT-CO2, AGT, ASPSCR1, PGD, PGLS, RAB8A, THOP1, KRT2, DCUN1D1, CIAPIN1, CYTH1, BSG, MAP2K1, FGA, ROCK2, VPS13C, LBP, DHRS11, NCEH1, HDAC6, LASP1, TLN2, NAP1L4, LRRFIP1, HERC1, UBE2D3, RTCA, ACADM, PYCR2, PSMA1, PDIA3, CCT3, HNRNPF, F9, ECM1, PPIB, CPVL, USP11, KRT86, TAGLN2, STX7, RBP4, UBE2N, APCS, APOL1, RAB11B, MDH1, PPT1, TRAP1, NAPRT, S100A8, PFDN2, RPS3, ATP1B3, SCCPDH, TBCD, RPSA, RNPEP, CHMP4B, TPP1, DECR1, HNRNPA2B1, RPS8, EPB41, AGO2, FLG2, UBA1, LYZ, TXNRD1, IST1, AARS1, DNM2, CAP1, TPI1, MYL4, NDUFA10, SEC14L4, WDR81, PRKAG1, KRT14, SBSN, PRKAR1A, LRRC20, COPS5, PPP6R3, SLC2A14, GLUL, RPS4X, C5, PPP1CA, LYPLA2, SERPIND1, SMC4, XPOT, HSD17B10, ETF1, WBP2, BPNT1, TTC38, KEL, FAF1, NUDCD1, DARS1, CMPK2, CPT1A, ATP2B1, LAP3, ACTR2, RAP2B, FCHO2, PLPBP, DAAM1, TWF2, AGL, HBQ1, TBC1D13, ABRAXAS2, PDHB, MDH2, NEDD4, RAD50, UBE3C, CYRIB, EEF2, UFM1, PRKDC, CD5L, CYC1, PLIN3, SEMA7A, EHD1, NUTF2, BPI, GMFB, ASAP1, TYMP, SLC40A1, PRRC1, GGH, TPM4, CARS1, ACTR3, UBXN1, PLSCR4, CTSD, PTGES3, IGLL1, IFI35, C1QC, VCL, PON1, RPS18, ALDH1A1, KRT85, NDUFS1, GNAS, ANXA11, ALB, ATP6V1B2, SKIC3, CTSG, ACAT1, PAFAH1B3, HK3, IGBP1, DCTN1, C1RL, PSMD9, SFXN1, UBQLN1, LUM, EIF2B2, GSN, FNTA, NAA50, PSMA7, SCRN2, PLEC, ABCF1, TXNL1, SLC2A1, HSPD1, ORM2, NDUFA9, F13A1, BLVRA, ATP5PB, C9, ITPA, MTOR, LCAT, MOB1B, ACTN1, CDC37, ADA, APOD, PHB2, EIF5A, PRG2, HDGF, CAND1, RHAG, HBG1, TTLL12, ZYX, YWHAH, CLIC2, WARS1, SUGT1, SOD2, ICAM4, REXO2, RAD23A, C3, EIF3A, PITPNB, SNX15, CALR, APP, ECPAS, CYB5R3, CLTC, EPS15L1, PDXK, DCTN2, PZP, YWHAG, G3BP1, RPS15, PPIP5K2, PRPSAP2, SERPINA1, CA2, VDAC2, PECAM1, HNRNPC, UBB, TALDO1, KRT33B, CSNK2A1, PPP6C, UBE4A, AP2B1, CD2AP, XRCC6, PEF1, UGP2, RAP1A, NAP1L1, DDB1, VARS1, DBNL, CUL1, TPT1, FCGBP, LAMTOR1, DNAJC13, ATL3, CARM1, AP2A2, KRAS, NME2, NEDD8, XK, PYM1, PF4, CSRP1, ECH1, NAPA, LANCL1, RAB18, CCT2, DERA, FECH, WDR77, HSP90AA1, CAPN2, GLO1, ATP5PD, C1QB, USP47, CD55, GLOD4, PSMB1, VASP, FRYL, UQCRC1, SPTA1, PKLR, RAPGEF2, RPS6, PSMA3, HMBS, DYNLL2, CD44, ANXA4, TP53I3, SDHA, GYS1, HBM, ATG4B, CMBL, PROS1, GNG5, AHCY, GMPPB, SIRT2, RPS17, LMNB1, H2AC18, RAB5B, ST13, GLRX3, PFKM, UBE2M, F5, CCNDBP1, DCAF6, ATP5MG, PGP, MAT2B, QDPR, PSMB2, RPL8, SND1, RUFY1, GSPT1, OVCA2, RPL10A, NQO2, PRDX3, HPX, PSME1, LRPPRC, BROX, PTER, RARS1, HNRNPK, PRDX1, ARF1, COPB1, RAB35, PC, VPS13A, CD47, PGLYRP1, RSU1, RANGAP1, MTAP, ORM1, TBC1D17, HRNR, COPS3, CMPK1, MTHFD1, RPL7, SMYD5, IQGAP2, GPI, ATXN3, YOD1, UBA6, FCN2, EIF3C, RPS13, TTR, TBCEL, FCSK, AZGP1, ATP6V1E1, RPL28, BLVRB, A2M, SLC4A1, GAPDH, P4HB, MON2, APOB, GART, CDK2, RABL6, IRGQ, PRUNE1, VAT1, EIF3E, SCYL1, USP9X, STOM, ACAT2, AK1, PYGB, CTPS1, H1-5, NIPSNAP3A, IDE, TCEA1, UBE2V1, IMMT, CAT, KNG1, PGAM1, PSMD10, PTGR1, USP5, KRT5, VDAC1, PRPSAP1, OTULIN, RANBP1, USP14, RABGGTB, ATP6V1H, LGALS3BP, GC, SEC22B, ECHS1, RAB1A, MYG1, GET4, TUBA1B, SERPINA10, EHBP1L1, RPL17, HBZ, PPP2R5D, TSNAX, RAB8B, PRDX5, DMTN, ACSL6, UROD, RAB3GAP1, TUFM, BTD, RPS5, VPS4A, RPS19, RPL9, EEF1A1, PAFAH1B1, ENO2, FAH, RPS11, FIBP, PSMD8, PPM1A, GP9, MSN, TUBA4A, HECTD3, PPIA, CD36, HSPA5, DCD, EIF2S3, PAXX, VWF, COPS4, PYCR3, GP1BA, SAA4, SQOR, ATP2A3, UCHL3, RFESD, PGK1, DNAJA4, STK38L, HPRT1, FSCN1, CS, AKR1A1, MMP8, MMS19, STRADB, CD9, CORO1C, ARPC4, FLOT1, IGFALS, ARL8B, RPL4, EIF2S1, OGDH, KRT4, UBAC1, PCBP2, CSE1L, PFKP, SRM, ARFGEF1, CPNE1, FKBP4, PRKCSH, MYH10, HTT, PSMC1, PFAS, PGM1, TNPO1, ADD3, SGTA, RPS6KA3, DPP3, PSMD4, F2, PDCD6, LAMP1, ARHGDIA, GCLM, TBC1D24, SLC30A1, HPR, ARPC2, UBR1, UBA5, KIF5B, HNRNPA1, FCN3, CAVIN2, HBE1, SCRN3, XPO1, UCHL5, CSNK1A1, ABCB10, WDR1, STK24, CNDP2, UBR4, FARSA, CYFIP1, ATG2A, C2, ITSN1, STXBP2, DDX17, PARK7, ERP44, SRGN, RPS23, FGG, RPL27A, DAZAP1, SORD, MGAM, HABP2, MRI1, CPB2, TXN, DYSF, TNPO3, GPLD1, KPNB1, YWHAZ, PSMB4, RAB2B, STAT5B, RPLP0, MPO, HSPA9, PSMB5, GNB2, TKFC, LCN2, TNS1, PAFAH1B2, PDIA4, CYBRD1, PCYT2, APEH, NUDT1, STRAP, PLS1, GSTO1, NNT, ARHGAP1, LTF, PPP2R1A, PNPO, PSMB6, GNB1, MAT2A, CORO1A, EIF5, NIF3L1, ATP6V1D, PAK2, H1-3, EIF3H, ITIH1, ACLY, SCRN1, PEBP1, UMPS, DNPEP, GCN1, TSC22D4, HBD, DNAJC9, NUP43, SNX5, VTN, HGFAC, ATP5PO, PSMC5, PURA, PPM1F, EZR, STAMBP, SERPINA3, SEC14L2, BID, GPR179, CNP, NIT1, HBG2, USP15, SLFN14, VTA1, DCXR, EIF3D, MYL12A, CUL2, QSOX1, UBE2V2, PABPC1, EIF3J, PDE12, EPRS1, GNA13, RPL26, ADD2, PYGL, USO1, SLK, RUVBL1, ANAPC1, PRMT5, EIF4A3, GPS1, EIF3F, ATP6V1C1, RRM1, F13B, SHMT2, NADSYN1, CRKL, CUL5, EPB41L2, RAD23B, PPP5C, GBE1, RAC1, CA1, C4A

Column: 2020_278252_ISSAIAN_SUPPL_DATA.xlsx-Fig_4_TPP-Unnamed_1
Genes (557): PSMA3, HSP90AB1, IFIH1, MAPKBP1, AARS1, ALDH1A1, IST1, PSMD3, NAPRT, FAF1, KPNB1, RGS10, FKBP4, BLMH, UCHL3, TPI1, ADAMTSL3, HINT1, RPS15A, CENPW, HMBS, TPT1, SSB, WDR77, PSMB7, TGM2, GOT1, KRT6C, PTGES3, PPA1, NME2, HSPA4, TAS1R3, UBA52, NAP1L4, APAF1, KPNA4, RANBP3, STMN1, ATP6V1E1, NEDD1, PRDX6, PCBD2, YWHAE, KIZ, PPM1A, CCDC88B, TPP2, ABHD14B, SLC25A48, PA2G4, RAB8B, ALB, GSR, NSUN3, PTPA, MDH1, RAD23B, TBCA, LSM2, YBX3, HDHD2, PYCR3, CORO2B, ACTB, IGF2, OSBPL10, CUL1, KRT17, AP2M1, HSP90AA1, NME1, RDX, CDC42, UBE2V1, DDB1, PGM2L1, PSMD1, DCXR, LANCL2, NSFL1C, KAT14, HNRNPF, SKP1, ITPA, PSMD2, CCT6A, PGD, PSME2, SRI, BOLA2, DOCK9, PLSCR5, PSMD12, RAD51, CAST, PAFAH1B2, PSMC1, ACOT7, ALAD, RILP, COL27A1, CRLF3, DHX9, MTPN, GPI, RNF214, RAN, HSPA5, CAT, ANO6, CUL5, MTAP, SH3BGRL3, PRMT5, NUDCD2, DNAH11, DBI, AS3MT, PLIN3, PIP4K2A, QDPR, CYB5R3, IPO9, HDDC2, IFT74, GLRX3, SMARCAL1, PGM2, ACLY, GART, CCT7, SELENBP1, DENR, CIAO1, PDXP, PSMD10, DSP, NAXE, CUL2, NUS1, PTPN23, SERPINB1, DNPH1, PRDX5, DCD, HBA1, BROX, NAP1L1, HSPA8, LASP1, TXNL1, AHSP, DCTN1, PFKL, SKIC3, BLVRA, SNCA, RFESD, UROS, GLRX, FN3KRP, PSMC3, CYB5A, REXO2, PPP6R1, TP53I3, HNRNPA1L2, LXN, CDC37, CHMP2A, DPP3, PPME1, OTUB1, ADAMTS2, XPO1, ACTG2, RSU1, SAXO4, NAPA, CSTB, CCT5, HBQ1, HBB, CNRIP1, RAB5C, GTPBP1, ADD2, USP5, CCS, PPIL3, TSNAX, TALDO1, TSN, FIGNL1, PSMF1, KRT2, PAICS, CYRIB, NANS, CPPED1, IFT140, CARHSP1, PSMC5, MYT1, PDIA2, PDCD6IP, NLRP12, UBE2K, TPM1, VCP, EIF1AX, SOD1, TANGO2, FBXO7, ENO2, ST13, EPB41, ETAA1, PPP1R7, SGO2, RAB25, ARF3, YWHAB, FLRT1, PSMA1, KRT10, OXLD1, BPGM, IPO7, CCT3, ARHGDIB, CFL1, GET3, NIF3L1, YWHAQ, GFUS, PSMD5, PSMB4, KRT14, RAB4A, PARK7, CLIC1, TXNDC17, SLC4A1, THAP5, COL1A1, NLRC4, YWHAG, CRKL, EIF4A1, PSMB2, AHCY, ATIC, FSCN1, CHMP4A, ADK, LCP1, MYH7B, PPP2R1A, GNPDA2, FDPS, ZFP69, APEH, PRPSAP2, NIT1, RNF123, HNRNPK, ALDH16A1, CAND1, KRT5, RAB11A, GPX1, CAPZB, GSS, CCR2, UBE2M, TXNRD1, PSMA4, PNP, ADSL, GAPDH, SCFD1, MYL4, BLVRB, MAN2C1, DSC1, KRT1, PRPSAP1, ACAT2, TGFBR2, HAGH, AK1, CCT2, RMDN3, G6PD, RAB1B, PIN1, UBA6, TMEM205, DCTN5, APIP, EEF2, LHPP, CBR1, NUDT5, PEBP1, RAB10, PKLR, NPEPPS, MAP3K11, CMPK1, RNH1, UBFD1, CA2, PGAM1, GSTP1, PFAS, PRPS1, GLOD4, ZC3H18, TRIO, RPTOR, HNRNPM, COPS8, AUTS2, RPIA, MYH9, EIF3J, PGLS, MMS19, HPRT1, GLI3, PGK1, CARM1, GCLM, SMARCD3, GAPDHS, COPS5, GSTO1, TKT, PIGA, ATP6V1B2, CDK11A, SRXN1, CCT4, OR14L1, MSH3, EYA4, PITHD1, CAPZA1, IRF2BPL, WBP2, HBD, PEPD, SPICE1, EVI2B, CCT8, ESD, TPM3, ADD1, UFC1, CAPZA2, RGS12, CLTA, RBX1, PRDX1, ENO1, HEBP1, HBG1, KIF4A, AGO2, LDHA, APRT, IDE, OTUD7A, GPS1, DDI2, YARS1, TCP1, C9orf40, YWHAZ, CCDC186, PSMB6, ALDOC, GDI2, SPG7, LDHB, WDR1, DARS1, UBA1, ATP6V1G1, PTRHD1, DNPEP, PSMA7, SPTB, GSTT1, TAGLN2, DCUN1D1, KRT9, CZIB, UBAC1, FH, EIF4B, HRNR, OXSR1, CAPNS1, UBE2V2, HDGF, LZIC, DHRS11, PSMD6, CA1, GMFB, ZNF768, S100A6, PSMB1, COPS2, KMT2C, XPO7, INCA1, BOD1L1, PPP6C, BRD8, DNAJB2, RAB5B, HBE1, DERA, SCRN2, GGCT, EIF4E, ACP1, OPTN, COPS4, CUL3, TXN, OLA1, ARHGDIA, ARG1, PSMA6, GCLC, MED13L, USP15, CAPN1, PCMT1, FKBP1A, DSE, PSMA2, VPS11, ATP6V1A, WARS1, TKFC, HBG2, PDCD5, STIP1, PSMB3, PSMC4, CLTC, ALDH9A1, LANCL1, HSPB1, ACYP1, UBA5, YOD1, PAFAH1B3, ATP8B2, GRID2IP, PRDX2, PSMD9, CMBL, CAP1, CUX2, PAFAH1B1, RAD23A, HSPA1A, PSMD14, NUP210, CD48, GDI1, UGP2, PSME1, POSTN, UBE2O, S100A4, QNG1, FASN, PSMC2, LGALS3, COPS6, NBPF9, LTA4H, PGP, USP14, UBE2L3, AARS2, EIF2S1, PSMA5, ANXA7, PPIA, KRT16, HEBP2, GPX4, RTCA, RAP1B, SPTBN2, FN3K, ZNF648, UROD, F2RL1, PCBP2, GMPR, MSN, GMPR2, MED23, PITPNA, GLO1, CALM1, SORD, IAH1, IPO5, PSMB5, FBL, PPP2CA, WDR11, SEMA3F, HCK, ALDOA, NIT2, SELPLG, UBE2N, BCL2L2, SGTA, CA3, RANBP1, SH3BGRL, PHPT1, SPTA1, ANK1, ACTR1A, PSMC6, BABAM1, MPST, TMDD1, GPATCH8, KRT13, ABHD16A, YWHAH, ANXA1, DCTN2, EIF5A, ORM1, NUTF2, DMTN, BID, NRIP3, HNRNPAB, DDT

Column: 2020_278252_ISSAIAN_SUPPL_DATA.xlsx-Fig_5_Co-IP_DSSO_Membrane-Unnamed_20
Genes (165): PA2G4, PSMB7, HBQ1, EPB41, PFKL, RTCA, HINT1, PSMA3, PDZD2, ORM1, CUL1, FSCN1, PSMA4, OLA1, PSMA6, S100A4, GABARAPL2, HMBS, ACOT7, TXNL1, WWP2, GLUL, SELENBP1, CA1, PCMT1, STOM, HBG2, NME1, ESD, DHRS11, APOE, PRDX2, CCT7, CUL3, AGR2, PSME1, PARK7, MDH1, ENO3, TF, PSMA2, SPRR2D, APOA2, GOT1, MSN, EIF4A2, EIF2S3, HSP90AA1, NAE1, PIP4K2A, ADSL, PSMD5, PSMD9, CUL2, EEF2, PSMC1, PPIA, PLCH1, VCP, GSTO1, S100A6, HAGH, PAFAH1B3, GPX1, CARHSP1, LCN2, RAN, HPRT1, NAPA, UBR4, CCT8, PGD, MAP7, TXN, FERMT3, YWHAQ, DPP3, DCXR, STOML3, COPS3, CAST, EEF1A2, DNPEP, GCLM, C3, TUBB2A, LANCL1, SERPINB4, PRDX1, PSME2, MPST, GYPA, UBA1, PSMD3, APEH, PSMB6, EPB42, YWHAB, KPNB1, PRDX6, SOD1, PITPNA, PSMC3, PRPS1L1, UGP2, FH, LCN1, OXSR1, UROD, AKR1A1, HRG, H2AC20, JUP, ATP6V1A, PRMT5, IPO9, PSMD12, WDR77, PAFAH1B1, ACP1, PSMB2, ALDH16A1, ADD2, SFN, FLOT1, PPP2CB, CCT5, PPP5C, DARS1, APOA1, CA3, DSP, CCT2, MIF, PSMA1, PSMB4, GOLIM4, GLRX, FAH, PSMD4, CAPZA2, AHSP, PEBP1, GLO1, GSR, PKLR, SKP1, ANK1, VTA1, KRT16, XPO7, UBA52, UBE2NL, GLG1, PSMB5, GCLC, USP15, PFKM, DDI2, MYL4, LDHA, SPTA1, TGM2, CREB3L3, DDT

Column: 2020_278252_ISSAIAN_SUPPL_DATA.xlsx-Fig_5_Co-IP_DMTMM_Membrane-Unnamed_20
Genes (230): EIF4A2, CAPZB, PSMD12, PARK7, PSME2, XPO7, FH, UBE2O, MIPEP, GET3, PAFAH1B3, TF, PITPNA, GLUL, ACP1, PFKL, PFKM, CHMP1B, GFPT2, UBE2V2, NPR2, LTF, EIF2S3, GCLC, ADD2, PGP, PSMD4, CFL1, APOA1, SOD1, QDPR, FBXO7, GFUS, GSTO1, ALDH9A1, GCLM, THG1L, PSMB4, PSMD2, BLVRA, IDE, HNRNPK, APEH, FERMT3, HPRT1, PEBP1, EIF4A1, PRDX2, PPIA, CLIC1, UBR4, ADPRS, WWP2, PSMC4, OLA1, HSP90AA1, STOM, TXN, ALDH16A1, EIF4B, ATP6V1H, GRHPR, PSMA2, PSMA4, AMPD3, DIAPH1, CAPZA1, MAP7, VCP, EEF2, RRM1, PSMC6, GSR, RUVBL2, LANCL1, IPO9, RNF123, EPB41, FAH, LDHA, ANK1, CIT, KPNA1, ARPC4, CAPZA2, HSP90AB1, S100A4, RTCA, CCT8, GYPA, PRDX1, PPP1R7, BRME1, PGD, CA1, PSME1, HINT1, UBA52, ACOT7, WDR77, DARS1, MYL4, YWHAB, ABHD14B, MSN, MDH1, ADSL, H1-4, APOA2, SELENBP1, FLOT2, OXSR1, PSMD3, PIP4K2A, GDPGP1, MIF, UGP2, AGR2, PDCD6IP, SERPINB1, PSMA1, FLOT1, GABARAPL2, CLTC, PKLR, PSMB6, GPX1, SH3BGRL, SPTA1, PSMD1, TPM4, TUBB2A, PRDX6, CCS, CUL1, USP15, PRPS1L1, PAFAH1B1, YWHAZ, PSMD7, PSMD9, HRG, HMBS, RAB1A, RDX, SPRR2D, UROD, COPS6, RUVBL1, NSFL1C, IQCF1, TXNRD1, KRT16, TGM2, CUL3, PCMT1, GLG1, HBG2, APOE, ACTR3B, GLRX3, THOP1, EIF5A2, HBQ1, CCT7, DDI2, PSMD11, SKP1, EPB42, LXN, ATP6V1B2, NPEPPS, MPST, DCXR, CUL2, EIF2S1, KPNB1, PSMD5, GSPT1, GOLIM4, GOT1, MBD5, PPP5C, ATP6V1A, PSMC3, COPS3, DPP3, PSMB5, NAE1, PSMB2, CCT2, TXNL1, ENO3, HEXIM1, GLRX, CA3, AKR1A1, GAPVD1, NME1, PDZD2, FSCN1, NAPA, CARHSP1, AHSP, UBA1, WNK1, ACTR1A, YWHAE, CAST, PSMA6, MYH9, JUP, PSMC1, PA2G4, CNRIP1, RAN, GLO1, S100A6, VTA1, LCN2, PSMB7, UBE2NL, HAGH, CCT5, PRMT5, PPP2CB, ADD1, PSMA3, ESD, DDT

Column: 2020_278252_ISSAIAN_SUPPL_DATA.xlsx-Fig_5_Co-IP_DSSO_Cytosol-Unnamed_21
Genes (144): ADSL, PITPNA, DNPEP, OLA1, HAGH, PCMT1, EPB42, CCT7, APEH, DDI2, WWP2, AHSP, PFKM, LANCL1, EIF4A2, PLCH1, MAP7, TXN, DARS1, GCLC, C3, PSMB5, IPO9, HRG, PSMB4, EIF2S3, XPO7, SERPINB4, PRMT5, PPIA, UBA1, HINT1, SFN, GLRX, CUL3, SOD1, LDHA, VCP, EEF1A2, HBQ1, UBE2NL, PAFAH1B1, STOM, CAPZA2, PIP4K2A, CCT2, OXSR1, UROD, CARHSP1, ANK1, PRDX2, GSR, SKP1, APOE, SPTA1, PSMA3, PKLR, MYL4, EEF2, GCLM, GLUL, PARK7, PSMA6, CUL2, GABARAPL2, SPRR2D, ACP1, TGM2, PSMA2, KPNB1, PGD, GSTO1, MSN, CCT5, TUBB2A, EPB41, SELENBP1, HMBS, PSMA4, FAH, GOLIM4, DDT, PPP5C, NAE1, UBR4, NME1, TXNL1, YWHAB, GLO1, PSMB2, PSMA1, LCN2, APOA2, WDR77, CA3, PRDX1, PSMD9, YWHAQ, PSMB6, GPX1, PRDX6, AGR2, FERMT3, HBG2, MPST, GLG1, H2AC20, MDH1, PSMC3, HPRT1, PSME1, PSMD4, PSMB7, ADD2, TF, PAFAH1B3, PDZD2, AKR1A1, DHRS11, VTA1, FH, PA2G4, CCT8, CA1, ALDH16A1, PSMD12, ORM1, UGP2, GOT1, RTCA, NAPA, FSCN1, RAN, PSMD5, APOA1, S100A6, UBA52, PFKL, PRPS1L1, ENO3, S100A4, DPP3, PSME2, MIF

Column: 2020_278252_ISSAIAN_SUPPL_DATA.xlsx-Fig_5_Co-IP_DMTMM_Cytosol-Unnamed_20
Genes (227): HINT1, EPB42, PSMB4, HSP90AB1, DCXR, SELENBP1, CAPZA2, MYL4, GSPT1, EIF4A2, UBA52, S100A6, PRDX2, VTA1, TF, CUL3, MSN, PSMD4, PSMB7, GCLC, CFL1, OLA1, LXN, NAE1, ALDH9A1, APEH, PSMD1, CLIC1, SKP1, KRT16, PEBP1, SOD1, COPS6, PSMD11, NPR2, WNK1, PSMD5, CA3, ADD2, LDHA, PFKM, DDT, EIF2S1, PSMD2, TXN, FAH, CHMP1B, MIF, ENO3, CLTC, WDR77, IQCF1, NSFL1C, ABHD14B, PPP2CB, GET3, ESD, THOP1, RRM1, MYH9, USP15, GAPVD1, DARS1, HMBS, DPP3, TUBB2A, PSME1, PPIA, TPM4, PGP, CCT7, ALDH16A1, GFPT2, PRDX1, EIF4B, NAPA, HNRNPK, PSMB6, BRME1, ADSL, PSMD9, GLO1, CARHSP1, PSME2, PSMB2, EIF4A1, KRT17, CAST, TGM2, SERPINB1, CAPZA1, SPRR2D, UGP2, MAP7, PPP1R7, PDCD6IP, SPTA1, SH3BGRL, PRDX6, TXNRD1, ATP6V1B2, PFKL, GLG1, BLVRA, PSMA2, GFUS, CAPZB, GOT1, CA1, RUVBL1, GLRX3, PSMA1, YWHAE, GCLM, PAFAH1B1, JUP, HBG2, EEF2, THG1L, CCT2, PSMD7, ATP6V1A, PCMT1, YWHAZ, CCT8, GLUL, GPX1, CIT, DDI2, ACTR3B, PSMD12, UBE2V2, TXNL1, PSMC1, ACTR1A, OXSR1, CUL2, MIPEP, CUL1, ATP6V1H, PRPS1L1, GOLIM4, APOA2, VCP, LTF, IPO9, ANK1, H1-4, PRMT5, PSMB5, PITPNA, CCS, GSR, CCT5, S100A4, ARPC4, PSMD3, HSP90AA1, PA2G4, EPB41, EIF5A2, NME1, CNRIP1, COPS3, LCN2, FERMT3, PGD, KPNA1, GSTO1, PSMC3, MDH1, GDPGP1, PPP5C, UBE2NL, PAFAH1B3, PIP4K2A, PKLR, HRG, APOA1, GABARAPL2, RAB1A, GRHPR, PSMA6, HPRT1, AKR1A1, RDX, AMPD3, PSMC4, ACP1, XPO7, LANCL1, UBA1, RNF123, MPST, GLRX, KPNB1, PSMA4, AHSP, PDZD2, UBR4, PSMC6, FSCN1, PARK7, AGR2, FBXO7, FLOT1, RTCA, PSMA3, HAGH, EIF2S3, DIAPH1, RUVBL2, YWHAB, UBE2O, APOE, QDPR, FH, WWP2, HBQ1, IDE, ADPRS, NPEPPS, UROD, STOM, RAN, ACOT7, MBD5
